Paper: PMC12210689
Gene lists read by software from the paper's tables and supplementary files (Rummagene). Names were converted to human gene symbols, whatever the organism studied; row order is not kept.

Column: 12951_2025_3561_MOESM1_ESM.docx-1-Gene
Genes (18): PTH1R, S100B, SLC1A3, PENK, DCX, SOX2, AIF1, TMEM119, GIPR, OLIG2, NPVF, EDN3, GAPDH, CYSLTR1, RBFOX3, MOG, PCNA, NES
